Paper: PMC9346060
Source: Rummagene, which extracts columns of genes from supplementary tables. Genes are given as human symbols even where the study used another organism, and not in the table's order.

Column: 41066_2022_Article_338.nxml--Unnamed_0
Caption: population size has been set to 100, with a maximum iteration of 1000. Table **7**  Results of benchmark functionsF1\documentclass[12pt]{minimal} \usepackage{amsmath} \usepackage{wasysym} \usepackage{amsfonts} \usepackage{amssymb} \usepackage{amsbsy} \usepackage{mathrsfs} \usepackage{upgreek} \setlength{\oddsidemargin}{-69pt} \begin{document}$$\sigma$$\end{document}σVarF2F3F4F5F6F7F8
Genes (6): ATP5PF, F2, F3, F5, F7, F8
